Paper: PMC3638713 (part 7 of 31)
Gene lists read by software from the paper's tables and supplementary files (Rummagene). Names were converted to human gene symbols, whatever the organism studied; row order is not kept.

Column: OTT-6-447-S4.xml.xls-t-test_p-value_threshold_0_01-Unnamed_62
Caption: Health. The fold changes of genes that were upregulated in cancer are also reported (**Supplementary Table 4**)  The fold change of genes that were upregulated in cancer
Genes (2309): ZC3H7A, AGPAT5, WDFY1, MAPKAP1, NDUFS4, CTNNB1, MRPS28, ZCCHC7, ZMYND11, COPS5, ZNF609, RAB39B, VTA1, NPM1, COL9A2, YBX1, TADA2A, SEC22A, ARL17A, DKC1, CLEC4C, RASSF4, HSP90AA1, ZFPL1, HIPK2, TNRC6A, DBT, TSG101, ARL17B, PPFIA1, UBE3B, SNX18, ANXA11, COX20, SMARCA5, NETO2, TOR1AIP2, ATP8B3, JDP2, SUV39H2, AMY1B, DHX15, CFLAR, ETV6, TMEM161B, PIP4K2C, CLIC5, C17orf58, PCBP4, ZBTB4, RPL6, FAM50A, GABARAPL2, SYCP2, COMMD4, SGTB, PIGY, TMEM245, WDR55, ARL6IP6, TXNL1, LMO7, MYNN, RPAP3, HYCC2, SKI, SFTPB, APOBEC3F, PGS1, PIAS4, NDUFS1, INTS2, LANCL2, RPL37, RXYLT1, ATL1, DMKN, CAPN7, DYNC1H1, ATRN, PCNX4, MTAP, MAP3K2, PLK3, FANCM, SEL1L, ZNF585A, TM2D1, NEK1, DNAAF2, PPP2R3C, PAWR, DCLRE1A, RSBN1L, TIMM23, GPAM, FAM177A1, C2orf76, WDR91, VPS26A, MDC1, ZBTB43, PHOSPHO2, MTIF3, CEP350, GOLGA6A, ARMC8, ISOC1, ANKMY2, TMOD1, GDPD1, LYPD3, CEP290, SMARCA2, KCND1, ACAA2, SF3B6, CCDC88A, CD6, NUDT10, MORF4L1, ODR4, ZDHHC18, KANK1, ANKLE2, VMP1, NFAT5, AK3, LRRK1, AK9, TLK1, YBEY, IMPA1, PAGE5, TRAF1, SLC38A6, NBPF1, TAS2R14, TNFSF9, ZBED8, ZNF444, HADHB, MFSD6, DDX3X, R3HCC1L, L3HYPDH, ZMAT3, ELP2, ZNF682, AMY2B, KIF5B, IL2RA, ZNF75D, HYI, CDK3, SFI1, UTP18, HNRNPU, ZNF197, ZBTB24, REC8, MEX3C, SOS2, ENPP4, SYS1, GNAS, PRRC2B, PPIA, DNAJA1, FLT1, ZNF19, CEP70, TERF2IP, NXT2, PPP2R5D, ARHGAP24, PRMT2, RNFT1, ARRDC1, SMIM7, PDCD5, FBXW2, PTN, VOPP1, SERPINF1, LIMS1, POLR2J3, NUMBL, DMD, GLO1, PDGFD, ECPAS, SMCHD1, CSPP1, ORC5, TMC6, FILIP1L, NT5DC1, ACTR5, POLK, ACACA, ZNF589, NUDT17, AKIRIN2, DPP7, GOSR2, ZNF302, ZNF432, CATSPER2, PRMT9, KCTD2, UQCC6, ZCCHC10, PHEX, L2HGDH, FAF2, OSBPL11, RASAL2, VAC14, EPHA10, USP51, ZNF844, ZSCAN29, YAF2, PTAR1, EHBP1, SEC22C, ZNF268, GUCY2C, PSPC1, CCDC18, PEX2, PIGM, ZC3H12B, SCAI, WBP4, LARP7, MSI2, BBC3, BCOR, HIVEP3, TMEM107, METTL2A, CTLA4, RAD50, RILPL1, RMDN1, RBM34, PNPLA8, MALSU1, VPS35, DEMA1, ZNF831, KCTD10, MRPL42, HBM, ATG12, KLHL28, TSSK6, SCAPER, ELF2, TFRC, PNMA2, TUG1, DDI2, SCARB2, TMED2, TP53I3, TUBD1, SLA, TTLL7, RETREG2, THYN1, TNFSF14, TMEM170A, GET4, ZNF557, ERGIC2, PLA2G15, TAF9B, RHBDD1, TMEM116, UQCC1, PCMT1, SPECC1L, GNPTAB, BMF, TET2, BPGM, ARMCX5, BICD1, ANAPC5, ZBTB49, SFMBT1, SECISBP2L, PTPDC1, ZC3H14, CLK2, MAT2A, KMT2E, PDE4DIP, GRAMD2B, ING4, NFE2L3, FOXC1, GOPC, WDR35, CDK13, MRS2, ABCA5, PPP1R12A, CCNH, ATP6V1D, ZNF441, CDC23, C11orf58, CKAP4, ZSWIM8, RIT1, NOL10, CAPS, STX7, ZMYM2, SMG1, EMC3, SNX16, RIMKLB, SGK2, UBN2, TFG, CACUL1, POMGNT1, MAN1A2, BCAT1, TRAM1, METTL3, RING1, RBM25, NQO1, MFSD8, MCCC1, DUS4L, AGAP9, SH3BGRL, H2AZ2, HAPSTR1, DCAF6, PCBP2, KLHDC2, ID3, LDAF1, ZMYM6, ZFTRAF1, LRRC1, DYNLL1, SENP7, MAP2K6, C5orf22, ATP2B4, ZNF638, YTHDC1, CARD11, COA5, ALG13, GFOD2, SGSM1, MTCP1, THAP2, AASDH, C1GALT1C1, KCNN4, TMEM168, PWP2, DNAAF9, STT3B, KCMF1, NFYB, FUS, FAM168B, C18orf32, SEC63, CCDC77, ZNF347, BTD, UGT8, G3BP1, GAB2, ARHGAP5, RMND1, ZNF766, PMAIP1, ZC2HC1A, NIPBL, ATP6V0A2, PRKCB, RPL13A, METTL9, PLGLB2, UQCR10, JRK, AP3D1, FXR1, RGS10, AHSP, OGFOD1, TMEM87A, DCAF8, ROCK1, TOX2, POLR2J2, IFNAR2, YIPF6, ZMYM4, GLMP, CMAS, MLLT10, TUT4, CEP41, RSRC1, HESX1, PDCD4, ELL3, ANAPC13, ADAT1, ITPKB, TLCD3B, DNMBP, RBM22, IFT56, CCDC186, ITGA7, ZNF84, MTIF2, CA3, TGIF1, ITPRIPL2, VPS29, ALAS2, DDX54, TIMM21, OPTN, DRC9, TMEM50B, MUC15, BCLAF1, SCOC, BTBD19, SPRN, MRPL41, ZC3HC1, CHST10, HMGB1, ATRAID, CNST, KLHL9, ACTR6, STAMBPL1, MOSMO, RCHY1, CLINT1, CYP11B2, KMT5C, RNF7, TLCD4, CDC14B, KCND3, CEACAM1, PUM1, CGRRF1, HEXIM1, PROSER3, ENPP5, B2M, ZNF222, INPP5F, TRIM41, RBM5, ESYT1, CAND1, ADO, TP53BP1, RANBP9, CDC37, ELL, TRAF4, MIIP, HNRNPF, GTF2I, AK2, RNF146, ALOX5, VAMP1, ZNF529, IQSEC1, WDR53, CAPZA1, CCNL2, IFT57, BCKDHB, NSF, PBRM1, ZNF550, DAD1, GGA2, TNFAIP1, GLS2, SSB, GTF2IRD2B, CSTF3, ERC1, HECTD2, ADHFE1, IL17RB, PCM1, TSPAN31, SOD1, SLMAP, SERPINF2, ZFP64, BROX, FZD3, MDM4, SERINC4, CHKA, ZNF292, RBPJ, ZDHHC13, TSEN15, HAUS8, PLIN4, PPWD1, RAB6A, IGFBP4, SHLD2, PDS5A, KRIT1, CSTF1, LMLN, ANKHD1-EIF4EBP3, PPP1CC, TOP1MT, GON4L, RBM14, PMPCB, LAG3, NAE1, SP4, ATF7IP, SEC23A, FNTB, GXYLT1, PCNX1, RAB22A, ZNF778, MTNAP1, VSIG10, BICDL1, GABPB2, HDIP1, MAPK8, TACC1, ANKRD12, OR10H2, ELOC, COQ5, MNMIP1, KRR1, DZANK1, KYAT1, ARNT, HACD1, ABI2, APBB2, INSIG1, METTL8, GON7, IMMP1L, UNKL, EMSY, TIMM8A, FBXO9, SLC9B2, GOLGA8A, OAS1, EIF5A2, FAM193B, AP3B1, ACBD5, AMY1A, CCND3, EDN1, KBTBD6, RBM39, GFM2, PIM1, PSMD6, C12orf60, HOMER1, FPGT, DOCK11, YWHAQ, EIF4E, MRTFB, GRAMD1B, RALBP1, ZBTB34, FBH1, SMAD5, CFAP70, JTB, UBQLN1, RPAP2, PPP1CB, GPR180, GPR132, MORF4L2, SGPP2, NEDD1, TMEM230, BCL2L15, TTLL3, LIAS, PSMB4, HSPA4, CD53, ACSM3, ST6GAL1, MRPL51, DBI, FANCC, EPRS1, TRIM34, STK4, FAM114A2, PGBD1, CHD4, NIPA1, SNRNP70, DNAI7, TTPAL, CEP20, SSBP1, B3GAT2, FAIM, KRTDAP, SLC16A5, BBS4, BRCA2, YTHDC2, AIMP1, DCUN1D1, GGT7, PRXL2C, KGD4, SPIN3, SLC26A2, HNRNPA2B1, LYSET, FBXL20, LSG1, TCAIM, TRPM7, SRRM2, LRRC28, CHP2, NSMCE2, FOXP1, MTG2, UBE2I, TASP1, STIMATE, SAMD14, RASA1, TBK1, CLHC1, TSC2, MATR3, MON1B, PSMG1, RSF1, H4C8, PWWP2A, TGFBR3, CTSF, KRTCAP2, CDIP1, NFKBID, CNOT4, RBAK, PRPF31, CTAG1B, CHURC1, ARHGEF7, EP400, FAM76A, HSPA14, NT5C, CCDC14, PIK3AP1, ZNF675, CD47, PARP3, SKIC8, SLC35B2, BLTP3A, EMC1, ZNF277, MYL6, OMA1, OSGEPL1, PSMB2, KCNAB1, DENND4C, PI4K2A, AGBL3, CWC25, PABPC1L, TESC, ZNF814, AK1, GNG2, C8orf76, EDC4, IMMP2L, TMED8, IKZF4, ACTR10, LEO1, PCGF5, PNRC2, ARMCX2, SLC25A19, POLR2G, AKAP8, HECTD1, GGA3, OGFR, H2BC5, TBC1D8, USO1, GTF2A2, FAM161A, CDKN2A, CBX3, PAIP1, TRMT13, CYSTM1, CCNB2, SCIMP, CABLES1, PFKP, NASP, IGSF3, SF3B1, MFSD2B, SH2D3C, HABP4, PIP5K1A, PTPRG, TMEM67, ALPK3, RHEX, ANKRD13A, PEAK1, UBN1, ANGEL2, ZNF221, AZI2, TSPAN5, TRD, TEFM, SPOCK2, SNAP23, ALKBH6, FNBP1, FERRY3, RRBP1, PRKAR1A, ZNF785, BAG2, CRYGS, ZNF212, MIB1, NPR2, CSRNP2, RHOC, SKIC3, HSPH1, YY1, ATG2A, VPS13C, MAP3K7, LRRC34, PEX1, ABI1, M6PR, COIL, KBTBD2, GAB1, ACP1, ANK1, IRF9, HYAL2, WDR76, MAD2L1BP, DCLK2, COL9A3, KLHDC9, BCL2, ZNF506, LSM14B, ZNF610, MECP2, FAXDC2, LONRF3, ADRB2, CAMK2D, ANKRD36B, CHST15, SERF2, RUFY2, DTNBP1, AP4S1, ISCU, HNRNPH3, DYNC2LI1, C6orf62, YBX3, TMEM14A, TRIM56, SNX8, HELQ, SYNC, RAB3GAP2, STX4, NAGK, ANKRD52, TUBE1, IDS, RERE, MITD1, PSMD12, F11R, CFB, MIF4GD, ZNF780A, CD59, CD58, GOLGA8B, TEAD2, STX17, WSB2, JAZF1, NFATC3, SMAD9, PDPK1, PDCD6, SDF2, UBE2E3, ARMC1, ANO6, SLC25A14, MED8, ULK3, SPIN1, TMCC3, ZNF17, ZNF680, SAFB, VIPAS39, XKR6, RBL1, TTN, DNAJC19, DCLRE1C, QSOX2, KCNA3, HBE1, UBTD2, CREB3L2, PLPBP, CA1, FBXO7, ST14, LFNG, GGA1, DMAC2L, IK, SON, HPS4, ZNF254, LRRC37A3, KIAA0825, PURB, DPY19L4, MFN2, ELK4, ZWILCH, TTC17, TNPO2, ATP1B3, TCEAL4, PRC1, ZNF789, DNPH1, CDAN1, UBE2K, CREB1, FCRL5, CDKL1, ANKIB1, FRA10AC1, ZNF800, CYB5R2, HSPA1B, PGGHG, CC2D1B, SLF2, SLC26A11, TXLNB, PDE4A, MCOLN2, SH3PXD2A, PSMA2, AURKAIP1, MTO1, MRPL43, LRRC8B, DNAJB6, LRCH3, BRAP, CD46, ARHGEF10, PYROXD1, LRP1B, CSNK1G1, TIA1, EMC4, FAM219B, ITCH, NUDT21, MED26, CARS2, MED21, MDH1, MFAP1, MAPK1, MYO1E, ODF2L, ZNF585B, ANAPC7, DVL2, MINPP1, PPP1R10, MSANTD4, PRKAB1, CDKN2D, CEP170, CYTH1, ERF, EIF3A, SMAD4, NINL, CEACAM21, ISCA1, CCDC141, FOXN3, BCL2L2, NEMF, NRBF2, HSPA9, RHBDD3, CEP104, RTL6, SOCS5, SAR1B, ZNF607, NUP85, CDC5L, SNX12, TMEM165, RRM1, CASP2, AGAP4, PRPS1L1, RHOA, UEVLD, CD276, PIGV, DNAJC4, HNRNPR, ATPSCKMT, TRO, GJC1, PRMT6, RAB12, OLAH, TP53I13, PAPOLG, CDC16, HNRNPLL, PTEN, CBFA2T2, SINHCAF, TMEM259, PHTF2, SFSWAP, PRPF38B, CACTIN, KANK2, BRWD3, PDE6D, TUT7, HSD17B3, EHBP1L1, GMDS, GDAP1, NAA38, WDR33, SEC14L1, CEP162, CEP68, CHST2, ZNF665, LPL, COLGALT1, SLC35B3, SPATS2, E4F1, MAP3K5, XIAP, MGAT4B, C10orf88, WNT3, RFXAP, ANAPC4, NUP62, ZNF793, RNF32, BRD4, EZH1, PSMA6, KNL1, ZNF621, H3-3B, LYRM2, AMDHD1, NSD2, SSH1, SQSTM1, RPP30, USP46, LMO3, COPA, GCNA, FYRD1, ZSCAN9, ZNF12, RIOK2, TAF9, ABCC10, STAM2, FAM114A1, KDM8, MAP4K5, TRIM52, USP16, TARDBP, TWF1, MBP, SLC35E3, IKBKB, CNEP1R1, ORAI2, IFT46, SWI5, MYL12A, FBXL4, DNAJB2, SLC38A10, NDOR1, FH, NFKBIE, TTL, USP31, SAE1, RAD54B, NAPEPLD, ALDH5A1, TPCN2, C1orf74, ALG10B, PHTF1, RAPGEF3, ZNF317, MED14, LUZP1, KLK2, BSPRY, TATDN1, WHRN, UGP2, DEPDC4, ABR, RNF151, NOAZFP, TASOR2, APOL2, ANKRD11, LARP4, TLK2, GFOD1, AFF3, ATP6V1E1, EIF4G1, MAN2A1, IKBIP, XPNPEP3, OPA1, HNRNPA3, RBM43, GPR22, RNASEL, NCOA1, YWHAZ, TESPA1, TRIP4, IFT25, CTAG1A, TRMT1L, CD84, PHF19, TADA3, TMTC3, PMS1, LACTB2, DCAF13, TRAPPC2L, TTC3, ERG28, PHF13, BLTP2, SNURF, REV1, MRNIP, NFE2L2, TGFBRAP1, CLCN3, MTRES1, SFR1, FKBP3, PEX12, LCMT1, NDFIP2, LPIN2, SLC16A6, TRIM29, PXMP4, FGF7, CASP8AP2, DHX9, CDKL3, SLC8B1, CCDC97, IKZF3, MIEN1, GCLC, ZEB1, UPF3A, PCCA, MPHOSPH8, PHF21A, GABPB1, IPO7, NHLRC2, USP44, LRRC23, C1orf35, FRY, TMEM218, MUC6, RASGRP3, HNRNPDL, B3GNT3, ZNF764, RAB5A, WDR26, MBOAT1, MAP4, BAHD1, RMDN3, MTF1, CSDE1, EFCAB13, FASTKD2, XKRX, KRCC1, ZNF10, HEATR6, PEX3, ZBTB7A, FAM120AOS, LEF1, COPS8, FBXO45, EEF1D, ZDHHC17, SPTBN1, STAT1, METTL5, AGPAT3, TCF4, AKTIP, ACADM, F8, VEZF1, MTERF2, APLN, ECI1, ZBTB14, PBDC1, ZNF782, UGGT2, TASL, LTAP1, FAM120A, HMGB2, WDR11, TRIM23, CLASP1, C7orf25, PPOX, TMEM106C, PAGR1, ENPP2, ST13, AHI1, CRCP, CDK9, PIK3R2, MCEE, TBC1D20, KBTBD4, ASF1A, SPIN4, FANCL, RPS2, PTPRC, RUBCN, IVD, GTF2IRD2, NUDT9, STAU1, ORMDL1, ZFYVE26, RGP1, RESF1, GATAD1, NIPAL3, NUP43, ARL1, PAFAH1B1, PPIL2, HOOK1, ATAD5, KMT2A, EIF5, SRSF3, METTL15, ENOPH1, ZCRB1, NSFL1C, TWSG1, PSMA4, ILRUN, OFD1, PPIL1, NDUFB1, DEGS2, CMC4, KLF14, NUP98, FAF1, NAB1, RSRP1, ZNF304, SMYD4, MPC1, ST7, SNAPC5, SRSF10, ANKRD17, SEC24C, HLA-F, CDK2, ARHGAP25, PGK1, MTPN, ACSL3, ALOX5AP, G2E3, NAA15, RRP7A, FMR1, CASP9, CARS1, IFT43, TNXB, DSTYK, CRYM, PNMA1, PPARA, HYPK, TOP1, PRIM2, NOP56, SLC35A2, UHMK1, UBL5, UBE2N, ATP11A, BTBD8, KSR2, NAMPT, EDEM1, HBD, DOCK9, EXOC5, HIVEP1, TM7SF2, TMEM120B, METTL6, BLOC1S5, TMED4, RFC3, ZNF2, PTPN12, ZNF92, AHNAK, ZNF80, HSPD1, CNBP, BUB3, MRPS18C, AKAP12, PTBP2, DHX16, MTPAP, FAM20B, CRIPT, ZNF605, SNAPC3, SRP14, KRAS, PCNT, SKP1, HDAC7, FAM241A, SLC60A2, BLZF1, OCIAD1, THTPA, CLCN5, BNIPL, GTF2H2, VEZT, PTPN22, GABRB2, SBNO1, PHACTR2, GCNT7, MRPS7, SERPINH1, TUBGCP6, TMEM80, EOGT, HLCS, ETNK1, KDM5A, LEKR1, ZNF597, EXOSC4, IGIP, PHF3, CREBRF, ZNF587, CCDC174, ZFP90, ST6GALNAC4, PPP1R2, TTC9C, CASD1, ZNF345, AP2A2, RPS7, UCN, MRPL50, CBFB, RBM4, BEST4, DAB1, ZNF449, BNIP3L, ECI2, KLHL20, VAPB, VAMP4, ZNF599, ZNF141, TMEM182, TLCD5, NFX1, CEP19, CIRBP, FBXO21, SNAPIN, HNF4A, NOL7, PCYT2, AIRIM, PSMD11, CTCFL, MDM2, SLC4A1, ABTB1, APOOL, POP4, SVIP, RRN3, XAF1, NDUFC1, LRATD1, DLG2, PCNP, TANK, NOL11, GTPBP10, ERCC8, ST3GAL5, RTCA, PCMTD1, ABCD2, TRNT1, C14orf119, RBM12B, APPBP2, CD200, DNAJC2, NAP1L5, ANKRD26, KLHL27, FNTA, GPD1, COG4, RPUSD3, PREPL, NEDD8, SESN3, LEAP2, MON2, APOBEC3G, ISY1, ZNF566, TIGIT, SYNJ2BP, RTF2, ZNF93, KMT5B, DCAF7, SLC14A1, TPP2, ALG6, SMC3, FHIP2B, PRKCI, RAB43, MARF1, HP1BP3, RAD1, CBX7, ZBTB17, ZMYM5, LRRC37A2, SUMO2, TNRC6B, TMEM60, PPA2, SART3, UGCG, BANP, TIMM23B, ZNF284, GTSF1L, TNPO1, SLC23A2, ZCCHC2, TMEM140, ZNF496, GALT, GTF2F1, VPS41, USF1, WDR1, AP1G1, PRDX1, EYA3, AP1S3, SGPP1, SUPT16H, INTS9, RBM8A, AKAP13, DIP2A, EARS2, NMB, ANKRD36, UQCRC2, ECHDC2, SH3BP5, HBG1, ETFBKMT, UBB, ABCA9, RPA1, CAMSAP1, RBSN, SYNCRIP, ATP5PD, RBBP9, HOXA7, TSSK3, JAK2, TAF15, TMEM135, ETAA1, DNAJC27, YIPF4, MSL1, GART, RAB35, UQCC5, ANKRA2, C1orf50, FECH, PSMA1, PTGR3, NBR1, PEX13, PSEN1, LYSMD4, EZR, TMEM33, PKN3, FNIP1, WNT10A, ADM5, DENND2D, GLT8D1, ACSL1, ZYG11B, NDUFB4, C6orf89, SNRPA1, UBASH3B, TOP6BL, DOCK7, ATOX1, B4GALT2, NAXD, TMEM268, PPP1R26, RNF168, ESYT2, TAF12, ZDHHC20, ACTR2, FRYL, MRPS17, SLU7, AGFG1, SMIM19, TGDS, MORN4, MYO5A, CTC1, EIF2B4, ANKRD13C, POLR2J, DNAJC16, BRD3OS, PLA2G6, MMP9, SPG11, BTG2, LINS1, AKT2, LDAH, DDC, HEMK2, CIPC, SGSM2, MACIR, EHD4, JPH2, RIF1, ZNF684, NIT2, ULK4, CARF, AIP, IFI16, VPS37A, LNPEP, YPEL2, DDX42, CCNK, FKBP15, RBBP6, SLC2A11, ABCC9, PPP2R5C, DELE1, POLG, VPS8, CD2BP2, THOC2, ADORA2A, ALDH3A2, ZMYND8, ZNF200, C17orf75, TCP11L2, VPS26C, DOCK8, RBM17, PLPP6, STX16, NLRX1, NGRN, KLHL29, STK26, WNT6, CACNA1D, PPM1J, CAB39, PIAS2, DORIP1, PNN, RAB28, MBD1, ZNF681, ZNF37A, CSNK1E, PIGG, TMEM9, CPEB1, SLC11A2, CYP51A1, SRPRA, SS18, WNK1, ZNF273, ZNF217, SERINC5, ZKSCAN3, KAT6B, PEX11A, RFC1, NPEPPS, RBM41, ATF1, PUS10, ING1, THAP6, PPM1A, CDK7, IP6K2, SENP8, DHX36, HDAC6, MAP1LC3B, PRKCZ, MED7, UBFD1, OGA, SPO11, PBX3, SAP30L, NDUFAF6, FBXW11, TAF6L, MCL1, MTDH, PITPNM2, PABIR3, IFT74, BRCC3, TBL1XR1, SPAG4, SCAMP1, RBM6, PSMA3, TCFL5, TMEM50A, SRSF7, RAB2B, TMEM106B, UBE2M, SLC6A2, FAM111A, ZCCHC8, WDR59, C5orf15, BNIP3, TMEM44, ZNF23, CCDC66, WSB1, DDX59, RMI1, TXLNG, IAH1, ARID4B, ZNF596, PTPN2, EXOSC3, SRSF1, HSF2, LUC7L, CSNK2A1, DPY30, DND1, CELSR3, SLC2A8, KNTC1, DTX3, AGGF1, DYNC1LI2, ANP32E, PRPF40A, SLC35D2, RYK, CDC37L1, TNFRSF10D, PAIP2, SNRPN, SCRN2, SAMD9L, SLC13A4, TCEAL1, ARHGAP44, BICD2, GRB2, NOSIP, AGFG2, SGCE, CALM1, RAD18, LPP, SLC4A4, ARMCX4, GTF2E2, UPK3B, SYT17, RNPC3, C5orf24, ANKHD1, H1-4, FASTKD3, FKBP1B, MTA3, SH2B1, MED1, ENTR1, PGPEP1, RAD21, SKAP1, KMT2C, EPB41, ZNF780B, RBM48, NADK, TMEM39A, UBE3A, HELLS, PAAF1, HMGN3, CNTNAP1, SRRT, POM121, AJUBA, LXN, SNX4, SLCO4A1, NAPG, UBE2Q1, ZNF655, PHF14, PPAT, C19orf12, ARPC5, CASS4, LRRC37A, BAG1, FMOD, PDP1, RBBP4, MIDEAS, ZNF75A, KCNJ4, FIP1L1, YWHAH, ARGLU1, EXOSC1, RABGAP1L, C12orf76, MXI1, CTNNA1, JAM2, TMCC1, ZNF91, BRD8, EIF4ENIF1, NF2, CDK2AP1, ZNF233, PTGR2, TAB2, NT5C2, NDUFAF7, RPS6, CD5, SPTLC1, NIPSNAP2, MRPL35, ARHGAP21, UBC, QRICH1, KIF21A, HNRNPH1, CLIP1, SIAH1, PTPN7, TBC1D24, ZCCHC17, ELOVL5, ZNF586, TRAPPC4, ZNF160, PHLDB3, SLC7A10, SPAG9, PPFIA3, NFS1, NDUFAF1, KCTD6, ANKFY1, SUPT7L, SMIM8, GLRX3, ADAMTS6, NSUN6, ABCA6, TMX1, CUL4B, UBXN4, PFN2, TRAPPC10, ASTE1, EDEM3, DDX17, RNF115, RNF14, RABGGTB, RCC1L, AKAP8L, PKNOX1, ING5, ZNF77, ATP11B, DHX34, LAX1, DIS3L2, RTF1, CPSF2, FNBP4, CHMP2A, PYHIN1, PGLS, CFAP36, MYL12B, MED18, OGT, C3orf62, CCT2, ZFP91, METTL14, RHOH, METTL2B, SFRP1, CEP76, FAHD2A, GOLGA2, ZBTB38, INKA2, SLC30A5, ZNHIT3, ARFRP1, MAP2, SOS1, ZNF576, QSER1, ATRX, RASGRF1, FBXO33, CRYZL1, IRF2BPL, NFRKB, RRAGB, ST7L, NLK, PSMC2, IFT27, SETD6, GLS, LOC389831, SUMO4, BMPR2, PLCL2, SCCPDH, MAPK9, EBLN2, CCNDBP1, FMO4, METTL16, BCAP29, UFL1, THOP1, ZBED6, WDR6, KMT5A, PLEKHA3, HSPA1A, INPP1, ATP6V1C1, ABCB10, SLC35G2, PHYKPL, CLEC2D, N4BP2L2, TRIM6-TRIM34, AGO3, NUDT6, BCAS2, BAX, FAM76B, GTF2B, ZNF230, BTBD6, SLC2A13, ACOT13, ZNF253, PARP4, AVIL, DDX24, RBM26, ROR1, XPO7, BBS2, SLC4A1AP, CACNB2, SLAIN2, EPS15L1, DCUN1D4, RIDA, ARHGEF12, SYNE2, EHMT1, ZBED3, ANP32A, GTF2H1, PSMD10, CLNK, GNB5, CETN3, PEBP1, NSMCE1, MAPK1IP1L, BBIP1, HSP90AB1, AMY2A, SELP, PRIMPOL, GSPT1, LSM11, NSUN3, GGPS1, ZRANB2, DPM1, PRDM2, BAGE4, MAP3K1, ACAD11, CENPU, FBXL17, MT-ND6, POLR2K, HSPA8, APH1B, KLHL32, CBX5, EIF5B, ZNRF3, KHDC4, ZNF713, KANSL1L, ZNF688, DACT1, PTPN11, ZNF320, WASF2, KPNB1, CYP3A5, GPLD1, SET, ADTRP, NAT14, RALGPS1, TRIOBP, GIN1, C6orf163, ACYP1, RXRB, MRPL57, CARMIL1, LIMD1, STARD7, SNX13, IDH1, LEPR, NSUN4, SUPT3H, BSDC1, GALNS, ZFYVE1, ILF3, DNAJB4, SNX20, SPATS2L, RBM38, BATF, SMAD2, DYNLT2B, STRC, ZNF862, HBG2, CRBN, MBD5, TM2D3, ZNF208, MRPS10, USP34, PTCD3, ATXN1, GM2A, OPA3, CHMP5, ARMCX3, MAGED2, LRRC14, MAN2C1, TMEM131, ARPP19, NME7, DROSHA, CZIB, HNRNPM, SLC45A4, SURF1, DDX1, TLE4, L3MBTL1, TMEM200B, GCHFR, GPD2, SFT2D1, HSPE1, DNASE1, PNISR, LARP4B, SPG7, ZDHHC1, SLC35C1, TLCD1, AMY1C, ATAD2B, DENND2B, BAGE3, RAMAC, ZNF770, GKAP1, C2CD3, CUL4A, CA13, DOCK10, CCDC191, PGRMC1, CTPS2, SMARCE1, OXR1, ICE2, C2orf68, CELSR1, ZNF547, ARIH2, NUP205, TOMM5, RASL10B, SUMO1, MAP2K5, EMC9, NCOA7, CAPRIN1, SENP2, TMEM263, FCSK, UPB1, ZCCHC4, EXOC4, IRAG2, CD44, PRDX6, ESF1, APOD, STAM, TGS1, FCHO2, NEK3, PDXDC1, TBC1D1, LYRM7, TOX4, IFI27L2, ZFR, ZNF540, SLC8A2, AZIN1, USP10, PTBP3, PHKB, NKTR, CCDC68, CCSER2, GLMN, TMEM14B, ZNF654, TM2D2, RAB3IP, TIPARP, WDR73, SERPINB9, ZNF567, MYO5C, MCTP2, NPHP3, PSMF1, LRRN1, CASK, PSMC3, ST6GALNAC6, UNC5CL, HBS1L, SCAF11, SCUBE3, PSMB1, RARS2, IWS1, FRK, SOCS4, SLC25A36, PIK3C3, TMCO4, PURA, NRBP2, ZNF397, RBM33, N4BP2L1, KRT1, FLCN, PATL2, CHDH, VPS13B, SUZ12, C1orf56, BCAS4, ETFA, DLG1, YLPM1, ZNF641, AMH, UCK1, BPTF, TMX4, FAHD1, DDHD1, GPT2, ENSA, CAND2, PBLD, TNFRSF10B, AHCYL1, POLG2, TPR, PASK, MAP3K3, TMOD3, FBXW7, ZNF827, H2AJ, EDF1, ITPR2, ASAH2B, KATNA1, TMCO1, SFXN1, ZNF22, YWHAE, MAEA, ANKRD20A1, GMEB1, TRMT11, POLI, SEC11A, NCOA3, INO80D, HNRNPC, ESCO1, ATP2C1, NFATC1, MIER3, MINDY2, THUMPD3, CYLD, MRPS5, PIGR, LYN, KDM4A, ZBED4, RHOT2, UBE2B, TRNAU1AP, THRA, BCCIP, INSM1, SREK1, MFAP3, NUFIP2, RSRC2, OXSM, GLYR1, ATP5IF1, TFCP2, ARHGEF9, GPALPP1, TRIM37, ZNF614, THNSL2, SNF8, USP18, HAUS2, ZFP14, NCOR2, ZNF177, LIN7B, AMDHD2, ZC3H15, DPH7, TAX1BP1, FBXO15, STIP1, FUBP1, C21orf58, HAT1, ZNF322, ACAD9, THOC7, TMEM129, POLR3GL, DLGAP4, USP47, NFATC2IP, NAB2, PFN4, ZBTB9, GLRA3, BAGE5, MOSPD1, HTT, ZC3H11A, OGDH, SLC25A12, ERMARD, SRA1, MRPL44, PCID2, KIFBP, ZNF207, SLC25A37, PARP11

Column: OTT-6-447-S4.xml.xls-t-test_p-value_threshold_0_01-Unnamed_64
Caption: Health. The fold changes of genes that were upregulated in cancer are also reported (**Supplementary Table 4**)  The fold change of genes that were upregulated in cancer
Genes (162): GMPR2, LIN37, MCM2, TWIST1, OTUB1, ARFIP1, HMGB2, GTF2H5, GIMAP4, DBT, KLHL22, RRBP1, TEX15, CD207, CCDC90B, TERF1, STAT5B, PCDHGC3, TAP1, GPR173, HMGN4, BBIP1, TTC13, CHTOP, WIPF1, ZAP70, ZHX2, ERCC1, PPP2R5C, SHQ1, IFI16, TRAPPC6A, SEC23B, PPP6R2, NSL1, UBTF, TBC1D17, XPOT, EPHA4, SI, ZNF692, GALT, FBXO22, BICRAL, RBM28, EXOSC8, ABCC10, SEC22A, MED12, SYNRG, PNRC1, ZBED8, PRKD1, AVPR1A, RPS27L, CCZ1B, SIGIRR, CENPM, RALBP1, ACTR6, GRHPR, CBX1, WRAP53, CLEC2D, PAGE1, AP4S1, SRSF7, RASGRP1, FDXR, DYNC1I2, CBFA2T2, PEX16, INTS5, ZGPAT, CNIH3, DFFB, ARFGAP2, RFC2, TMEM63A, NUDCD3, TINF2, HAUS5, AATF, TSNAX, SNX1, HDAC6, H1-10, PLSCR3, PEX14, RIPOR2, TBC1D9B, CADM1, HERC4, XPO1, MAPKBP1, GH2, SMAD2, HEXA, CDK4, H2AC4, RNF115, SMAGP, SPATA7, CYB5A, APH1A, UCKL1, EIF1, PREP, KLHL20, TIMM8A, SCD, NGFR, LRRC17, ACOX3, SMYD2, ECHDC2, PAFAH2, ZKSCAN7, ENOX2, MXD4, CLK3, OPRL1, C1QTNF3, ACTL6A, DDX23, MRPL57, CD3G, DUT, DYRK4, NTHL1, DDX39A, RAB28, JAKMIP2, CTC1, VRK3, PANK4, ASMTL, MAP4, RPS29, PPME1, GSDMD, PPP3CB, TBCE, TMCO6, EDC3, MUC4, LRCH4, JADE2, WNK1, RBKS, MRPS16, ATF7IP2, COL6A1, IL7R, PCYT2, ICAM2, MBD5, GCDH, HMOX2, HOXC5, COX15, ADAR
